Paper: PMC6356811
Source: Rummagene, which extracts columns of genes from supplementary tables. Genes are given as human symbols even where the study used another organism, and not in the table's order.

Column: cancers-11-00097.nxml--Protein
Caption: immunoprecipitate of BRCA2-GFP for Ubiquitin, USP28, and HSPB1 (also known as HSP25 and HSP27) (**Table 1**)  GFP nanobody bead pull-down from Brca2GFP/GFP mES cells labelled for three-state Stable Isotope Labelling with Amino acids in Cell culture (SILAC). Brca2GFP/GFP mES cells were labelled with Light (L, K0R0), Medium (M, K4R6), and Heavy (H, K8R10) SILAC states. The cells were lysed in immunoprecipitation buffer immediately after the exposure to 42 °C for 0, 20, or 60 min. Precipitated proteins were separated by Sodium Dodecyl Sulfate-Polyacrylamide Gel Electrophoresis (SDS-PAGE) and analyzed by mass spectrometry. The treated to untreated SILAC ratios from two independent reciprocal label-swap experiments are given in the table, comparing 37 °C (“untreated”) with 20 min at 42 °C (“treated”) in the first column, and 37 °C with 60 min at 42 °C (“treated”) in the secondExp 1BRCA2PALB2RAD51BRCA1KEAP1MORF4L1MORF4L2UbiquitinHSPB1USP28
Genes (9): BRCA1, BRCA2, HSPB1, KEAP1, MORF4L1, MORF4L2, PALB2, RAD51, USP28
